Paper: PMC6637960
Source: Rummagene, which extracts columns of genes from supplementary tables. Genes are given as human symbols even where the study used another organism, and not in the table's order.

Column: fphys-10-00879.nxml--Human_gene
Caption: The primers used for amplification (Sigma Genosys Ltd., Cambridge, United Kingdom) are described in **Table 1**  Primers used for amplification of mRNA transcripts17β-HSD1AKT1ANG1ANG2ANPEPAROCCL2CXCL6ERK1ERK2FGFR3IGF1JAG1KDRMMP-14NOS3pI.7STSTGFαTIMP1VEGFBS14
Genes (16): AKT1 ANPEP CCL2 CXCL6 CYP19A1 FGFR3 IGF1 JAG1 KDR MAPK1 MAPK3 MMP14 NOS3 STS TIMP1 VEGFB
